Paper: PMC3095973
Source: Rummagene, which extracts columns of genes from supplementary tables. Genes are given as human symbols even where the study used another organism, and not in the table's order.

Column: v1.xml-Table_1-Gene_Symbol
Genes (13): GTPBP1 EEF1B2 UGT2B4 FBXO31 GRK6 MRPL39 GRHL2 MAGEB4 DNAJA2 KIAA0040 RPS6KA1 IRF3 TNNI1
